Paper: PMC4833874
Gene lists read by software from the paper's tables and supplementary files (Rummagene). Names were converted to human gene symbols, whatever the organism studied; row order is not kept.

Column: onc2015254x10.xls-Sheet1-Unnamed_4
Caption: Click here for additional data file
Genes (2318): EGLN2, AP3S1, KLHL12, COPE, UBB, WDCP, CYP3A5, ERCC5, NDUFB7, TOP3A, GAL3ST1, SNURF, SLC39A3, EMC3, SYNCRIP, APOC1, FAM168B, CYP4F3, TWF2, TOMM20, MYG1, BUD31, OPRL1, EXOSC1, GNL2, MPZL1, RPL4, SLC10A7, SRRT, CSK, MCL1, LSM2, COL6A1, CDH17, ECI1, MRTFA, ANAPC11, MFSD1, ESD, FXYD5, PPA1, TP63, EIF2A, CDK7, CNOT12, RDH10, UVRAG, TACC1, PHF23, FSCN1, GTPBP4, HSPB1, MLLT10, PSMC1, UHRF1, TM4SF1, PLPP2, POLDIP3, MED16, KARS1, PPP2R5C, COA5, CDK5, SIX5, ZNF282, CAVIN3, FOXQ1, TMEM179B, HES6, GMPS, MYRF, DYNC1LI2, JADE3, DSP, TDRD7, PSMB1, C6orf62, CRK, DCXR, RPL35, RSPO3, AGAP4, ICA1, FBXL15, SNRNP25, TBC1D10B, GRWD1, TAF12, DNAAF10, HACL1, STK39, YARS2, PAXBP1, PACS1, ALKBH7, AFTPH, FOXJ3, PEX16, PDGFB, PMPCB, SELENOW, KLRC2, CNBP, B4GALNT1, DDX55, CDIPT, IL11, ALDH1A1, TSPAN6, MRPL51, NDUFAF1, CLSTN1, KRT80, CKS1B, PPP4R1, MCFD2, XPNPEP1, TADA1, NTHL1, EID2, VCF1, SEMA4B, GIPC1, FCGBP, UQCRC1, ZC3H10, PGK1, LARP6, GATAD1, PEF1, CASP4, SAT1, PLEKHJ1, FDPS, PGAP6, SPAG9, WDR18, BRIX1, EIF2AK1, C8orf76, CAPN1, CHMP1A, PIK3R2, DIO2, MRPS27, RPRD1A, NUCB1, B9D2, TRIM8, PPP1R13L, PPP1CA, TEX264, STARD3, RRM2, SAV1, ITGA3, CBX6, BABAM1, LGALS1, RARS1, LEO1, NFKB2, R3HDM4, BCL9L, ECI2, SF3B6, LRFN4, GSTA1, HSPA1B, NFX1, SLFN11, DNAJC7, APP, CDC42EP4, MGMT, TBX2, SLC10A3, STRN4, CLTA, NR2C2AP, TNFAIP6, OGFR, KRT17, PBDC1, EPCAM, PRR14, THYN1, SLC25A11, UBA5, S100A3, RIOK3, UBXN4, SDHD, CCDC50, MGAT1, JOSD2, FAM89B, MYO1C, SIDT2, CDA, FANCG, NDUFB3, ABCA3, ARPC3, CSRP1, HNRNPH2, HNRNPA1, PARK7, HFE, ITGB1, MAPK7, AMY1B, SLC1A5, RALBP1, ATP2C1, SRSF6, POLR2B, SMTN, GRINA, GMPPA, ICAM3, SLC25A10, DBN1, DCAF6, SGCE, AUP1, LAMB2, DYNLRB1, TSSC4, SEC11A, ARL1, ATXN7L3, NELFB, ABTB3, MCM6, PSD3, ENSA, OCIAD1, TXNDC12, COX4I1, RNF26, ETFA, ARPP19, MRPL45, ATAD1, PALLD, DHX32, RHOF, ATP6V0C, DIP2B, DIS3L, ABCC2, TELO2, RNH1, MTFP1, GBE1, UBE2A, TRPM4, INTS11, CSNK1D, HIBADH, CLNS1A, ECE2, XRCC6, ARHGEF18, FBL, TCIRG1, CRB3, TFE3, ZNF514, PRPSAP2, NFKBIA, HDHD3, OGT, FAM53C, TGFB1I1, GPR137, TOMM70, PSMA5, EXOSC9, UBE2E1, TOP2A, CACNB3, ZNF524, UPF3A, RHBDF2, ZCCHC8, KXD1, CITED4, GABARAPL1, KCTD20, TXNIP, FAT1, ARFGAP3, TP53BP1, ABTB1, FBXL18, TRAPPC5, HELZ2, CCDC117, BCKDK, ARAP3, TCEA1, NDUFAF3, CDC14B, PSMA1, KRT6B, ATP6V0E1, PHLDA3, TIMM8B, HNRNPK, TAPBP, FILIP1, BAIAP2L2, SNRPB2, PPP4R3A, RFX1, SNX5, CUTC, NDE1, NUAK2, ABL1, ZNF544, FGFR4, SDCBP, PPIA, BTBD3, ELOF1, MEST, ACTN4, NGLY1, PCMTD2, PFN2, OARD1, ADH1A, RAD51C, RNF113A, DENND6B, CNPY3, COCH, CFH, MXD4, NMNAT2, RHEB, DEFB1, BSG, WASHC5, GAMT, KCNJ16, PM20D1, TOMM40, LRBA, HPCAL1, MRPS22, HSBP1, GLMP, FIZ1, C1QTNF6, NGRN, TOR4A, RARS2, MPST, LAMA3, DHX40, EXOC7, B9D1, GTF2H4, GPD1L, PPP1R18, CLPTM1, TAX1BP1, H3-3B, AKTIP, NIPSNAP2, IFI6, NUP42, OSBPL1A, SLC45A4, UBE2L3, PLAAT3, TRAK1, DMTN, ZNF324, SPDL1, USF2, BECN1, DAPK1, FNBP4, CSTF3, PILRB, NDUFB6, PRICKLE4, UGT1A6, AGTRAP, MAPKAPK5, ZW10, BAG5, TSR1, RPAIN, VPS4A, GLA, SLC29A3, P3H4, KLHL22, ATP6AP1, CCNB1IP1, TXNDC5, GLCE, PSMC2, RDH5, FOCAD, OPA3, ZFAND2B, API5, ARHGEF16, KAT6A, HEATR1, DGCR2, MAD2L2, FBXW5, CNOT2, LYSET, LPIN1, DHX34, SHARPIN, CTSL, BCAS1, ASPSCR1, RFX5, GNB2, RFNG, RIC8B, SLC12A9, ESYT1, JAK1, PTPRF, BAD, TYK2, GALNT12, WDR4, MOSPD3, IQGAP1, AGO2, CCT7, MLST8, IDH3A, AR, SIAH1, NUP153, ATP6V1A, A4GALT, CAP1, UBE2K, PCID2, RPS6, MYPOP, C19orf53, TECR, PANX2, C19orf12, EMC9, TUFM, GGNBP2, RUSF1, HECTD1, CHCHD7, RPS23, IL32, PSMC4, FIBP, FAM234A, RPL19, PLEKHG3, HID1, MTO1, TPD52L1, FXYD2, FBXO34, ST3GAL4, CUTA, INPPL1, VKORC1, MUC1, HYAL3, PIGB, TRPM6, COPS8, SYNE2, IMPDH1, DPP8, GRK2, CAPNS1, ITGA5, MRPL38, USP11, SLC16A4, USB1, URI1, MORF4L2, ARPC5, NRDC, TSC2, SLC66A2, USP34, CSNK2B, NUDT1, TTC3, IER5L, NOP56, PARN, TMEM259, SKP2, GAPVD1, TTF2, BOP1, TRIM28, PIGC, RBM42, NAPB, NT5E, NCLN, SCRN1, SINHCAF, EPM2AIP1, QSOX1, UBAC1, APRT, HNRNPA0, EXOSC3, ENOSF1, GPN2, ZNF511, FOS, PSMA6, TYMP, HMGN2, WDR12, TMC5, ACP1, PSG3, SLPI, HAUS7, CTSC, DHRS3, SRSF5, FOLR1, TSPAN33, DMWD, MVP, ANGEL2, SDAD1, FOXO4, SLC30A5, CD9, TRAPPC1, RNASEH1, MRPL52, NPEPPS, EIF2B1, RPL10A, BSCL2, LSM14A, CCNF, PAGR1, PTK2, VPS4B, LRATD2, EPN1, DACT2, ZDHHC24, STK4, AIP, INTS15, APEH, NUMB, CDC34, TSC22D1, PIEZO1, ZBTB42, SYVN1, NME4, USH1C, CLEC2D, NIF3L1, IGF2BP2, AFAP1, TAOK2, CELSR3, WTIP, EMP1, STX5, FUBP3, LSR, DUSP4, FAAP100, BEX3, SUN1, MYL5, TLK2, TDG, TRAPPC2, LAMC2, ULK1, PDIA6, UTP6, COQ3, COPA, CLPP, BCKDHA, RBM17, SMAP2, TSPYL1, GTF2E1, BCL2L12, GALNT4, NR1H4, PNMA2, PAFAH1B3, SMIM14, GSTA2, UROD, RAN, GNG10, XPO1, CTNNB1, ABHD8, CDK2AP2, LSM5, SMG5, ZC3H14, AP1M1, REXO2, ILF2, MCTS1, GPX8, EBNA1BP2, ESRRA, ATP6V0B, TMEM245, CHMP1B, CFAP300, TSPO, SLC7A2, RBM14, G3BP1, PPHLN1, DKC1, SLC39A6, CCDC25, TPM4, TXNDC9, RPUSD1, RHOBTB3, SNRPB, SCAP, PSMD6, SETD3, STN1, RXYLT1, SZRD1, MRPL2, MAT2A, CAPZB, GLO1, PKP2, STMN3, MRPL41, NRBP1, ZSWIM1, DARS1, LTB, RPL21, TSPAN3, GPRC5C, TMEM17, VPS45, STAT1, MIB2, DPP3, PIGT, FAM120AOS, PNPLA6, UPP1, LRRC37B, NDUFA10, NET1, RBM6, DNM1, TMEM132A, POMGNT1, IP6K1, PRRC2A, DDIT3, UBALD1, MAPRE1, AKR1B10, TMEM214, DDR1, PLEKHM2, GNL3L, BLVRB, EPHB4, IPO13, SPIDR, PDXP, PPP2R1B, GHDC, PDLIM5, SLC67A1, IL10RB, HPS6, PARM1, UIMC1, ZMAT2, VPS41, THOC3, ZNF410, TP53I13, COPS3, YWHAB, ZNF503, MKRN2, TFRC, BICRA, SCARB1, RABAC1, SRPRB, TNIP1, HCCS, AGAP6, SYDE1, KPNB1, ZNF7, CRYAB, SUN2, TIMM17B, ENOPH1, ADAM15, USP14, ITPK1, LARS1, FKBP4, PRDX1, PTOV1, FERMT1, POLD4, CAT, RNF145, ARRB1, GDE1, KYNU, TMEM205, GLIPR2, SMARCC1, PMM1, FAM174C, VRK3, DRG2, SELENON, TSPAN14, SPCS2, TFG, PWP1, GOLPH3, POR, RBIS, CAV2, EIF1AY, PITHD1, APH1A, DDX42, CBX2, TSG101, TUBB, CAV1, EML1, DDA1, RPS6KB2, DPP7, ACTG1, SRSF1, APTX, MYH10, MAP2K2, CLCN7, PRXL2A, ATP13A2, CPSF3, ZNF664, IPO8, CMTM6, VPS9D1, CD81, MOAP1, UBE2M, TXNRD2, YTHDF2, BRD7, FAH, PLXNB2, DHRS7, ASCC1, RRP8, SELENOM, PDZK1, NFIC, NANP, ABHD12, MFAP5, PRPF4, ARHGDIA, NPRL3, ADAP1, CREG1, AKR1C2, RNF44, ITGB1BP1, ABHD16A, RAI14, TNFRSF1A, GNE, CEMIP2, MESP1, CSNK2A2, PSMG2, PUS7, TOMM6, DRAP1, WFS1, FASTKD4, SRXN1, PRAF2, HECTD3, RNASE4, COX7B, EIF3M, CDT1, PARP14, SRP54, EVPL, ACOT13, ITM2C, PTRHD1, LAMA5, ATP2B4, CLINT1, SERPINH1, NBL1, RXRA, PRNP, FAAP20, DENND4B, DGAT1, BCAS4, DYNC2I1, AKR7A2, ZNF84, ZDHHC8, NGDN, KDM5A, TMEM144, ANAPC1, ALDOC, SLC25A1, ATP1A1, TXNRD1, HSPA9, ATG3, MAPK4, TMCO1, DDX21, E2F5, VEGFB, NICN1, TBC1D2, MYOF, RCN2, PARVB, MSRB2, TMEM115, LPP, ATP5F1D, C4BPA, ERRFI1, ZNF593, TMEM219, CAPG, IRF2BPL, PAQR4, CHST7, YPEL3, NUDT5, CYB5B, MFF, COL5A1, JPT1, LIMS1, TMEM184B, MCOLN1, TRIM37, SH3BGRL2, RAB3GAP1, NOTCH3, SLC66A3, TMUB1, IDH3G, SNX33, HDHD5, CASP6, DDX28, R3HCC1, CREBZF, NUP205, TRMT5, YIF1A, CUL4A, ADGRG1, COPS5, DNAJC9, ATP5PB, DDX41, ZNF621, CFAP36, RGL1, ZNF787, FBXO31, LAPTM4B, STT3B, TPP1, HAX1, DNPEP, FUT4, RPL6, CIAO1, SBF1, SMARCE1, TPM2, PPM1F, RPL13, MACROD1, TCP1, RPS27, CLEC2L, RAB9A, PODXL2, HINT3, S100A11, KRT16, HS1BP3, TMEM87A, SHKBP1, NCBP2, RHOC, ALG3, KLF6, FOXA3, LAGE3, RBBP4, TPRN, EIF5, VTN, MAPK9, PKN1, EIF4B, GDI2, OPLAH, RPS4Y1, TPT1, IMMT, AFAP1L2, NDUFB11, PGLS, ABCB9, B4GALT4, HSD17B4, RACGAP1, GLRX3, ST6GALNAC4, FKBP10, SRPK1, SSNA1, TMED2, SRM, NTRK3, CCT6A, TAF7, ACTB, ATP5F1C, AURKAIP1, MAP7, G3BP2, SAR1A, MEA1, MVB12A, IRX3, DNPH1, ANXA13, VPS18, PRR15, CETN2, ALG14, TIMM21, RPUSD2, SH3BGRL3, RSL1D1, ANXA2, APPL2, CHCHD5, TGFBR2, MIS12, TSNAX, HSD17B11, ALPK2, LAMC1, AMZ2, ATP6V1E1, FAM111A, GOLM1, BTF3, RALA, KDELR3, SDSL, KPNA2, VGF, MAN2B1, YWHAZ, HNRNPH1, OSBP, HACD3, NKD2, TESC, PUF60, PELP1, ARAF, UBFD1, SLC27A5, PGAM1, RRN3, PDXK, INTS1, SLC22A17, UBQLN1, NBPF3, STRN3, CFL1, ACTL6A, MRPL22, ATG9A, BANP, TMEM230, PRKCSH, SERPINA3, PRMT2IP, SLC35B4, PPP2R2A, ACACA, FCGRT, BATF3, ATP5PF, VAV3, ZDHHC23, NHERF1, COPG2, FOXN3, PTMS, DSG2, BTBD10, ISG15, COX20, ZYX, IGFBP2, NSMCE2, HARS2, DECR1, SIVA1, MRPL55, MBD6, SEMA3B, XAB2, IARS1, LTAP1, SPSB1, DLGAP4, VCL, ANO6, IARS2, PITX1, EEF1A2, PYGL, MRPL39, CARD14, ERGIC3, RTL8C, ELK1, TOM1, YEATS2, PDGFA, SLC75A1, MSMO1, CORO1B, HMGCR, KIFBP, ADAM19, AGR2, FGA, STC1, SLC35F2, SNRPA1, SCO2, BZW2, EHD2, MRPL3, PRDM4, EIF4H, TMEM97, GBP2, CAPRIN1, RBBP7, VAT1, PPIAL4A, BOLA2, TJP1, TRIM44, EIF3H, NFIB, SAAL1, ITGB4, LACTB, TK1, SAMD11, NTS, IFT27, HSD3B7, CP, FBLN1, ARL2, PPP6R1, PDLIM7, SPRYD3, CRY2, RCN1, SLC33A2, NAGPA, NOSTRIN, TARBP1, SLC29A4, BBS4, FZD2, RAPGEF1, PTGES2, OGA, CNOT7, CIRBP, PPFIBP1, NIP7, RNFT2, PRKRA, GATAD2A, CALU, CDR2L, SAMD4B, MC1R, WSB1, PSMD14, PTCD1, ZNF286A, ORC2, LLPH, RDH11, TRAPPC9, CIB2, PTP4A2, GOLGA5, CNIH1, RBP4, AURKA, MAP7D1, RETREG2, DUSP23, SLC20A1, MKKS, CKAP5, SLC44A2, TMEM9, MBOAT7, PRELID1, HSPD1, RBP1, TADA3, CARMIL1, NAT14, RSU1, GJB1, OSBPL10, PHB1, RNF40, LHX8, RAB31, BTG3, ZNF358, DYRK1B, MRFAP1, SIGMAR1, CTCF, WNT7B, FAM156A, PPIL1, OPN3, SUB1, EDC4, CLIC3, SPHK1, CYB561D2, NUSAP1, PHGDH, TM7SF2, TRAPPC4, VMP1, ZNF581, ALKBH3, NCOR2, TRIM5, FASTK, WDR54, MEX3B, CRTAP, SNORC, ID3, PSMB8, DENND5B, VSTM2L, ZNF32, IL13RA1, PIK3R1, APEX2, UBE2E3, ACAA2, CD320, CSNK1A1, P3H1, ERF, MRPS10, AP3B1, MARF1, CPS1, SEPHS2, TUBB2B, SNRPF, MFSD12, TAF6L, PPT1, NME3, UNC93B1, FARSA, TCEAL4, PON2, DUSP8, CNN2, SYMPK, CNTN1, CDK5RAP3, SF3B5, SLC71A2, IQCB1, METAP1, LTBP3, TSPAN13, CDC16, LRRC45, YTHDC1, COQ5, PFAS, MELK, HERC1, RBL2, MRPL18, CBX1, COP1, VTI1B, PAFAH1B1, SPATS2, REX1BD, CTNNA1, CHPF, UBE2G1, STX2, NSMAF, SARS2, POLR2A, SLC25A23, CKB, PLRG1, LMF2, RHOD, KHSRP, MAP3K4, IFI27L1, EIF4G2, ARF4, CYB5A, PEA15, DNM1L, BRAT1, CUL1, TESK1, REPIN1, PTGR1, XRCC5, MRRF, CALM1, ATP6V1F, HACL2, SUV39H1, PHKB, H2AC4, ZNF830, KPNA4, RFC4, UFC1, MTUS1, PALM, MBTPS1, SLC7A1, NCOA4, SLC39A4, CWC15, GABARAP, BRMS1, KLHL8, WDR74, KBTBD11, DHX33, RPL35A, GNL3, EEF1B2, RHOG, HYOU1, SON, HCFC1R1, GPC1, ZFAND5, EAPP, MCRIP1, STK38, KBTBD2, TRIAP1, CYBRD1, KDELR1, CA12, PSENEN, TTL, RNF167, RAB5A, SECISBP2, OSTC, POLR3B, TUBB3, CYP2R1, EPHX1, DDX5, PRKCZ, MED6, UBA3, H2AC6, TSPAN4, FAF1, HSPA1A, H2AC20, ARSL, MED20, GSTP1, FIS1, AGPAT2, ARL2BP, MRPL50, ECM1, PPP2R2B, LRFN3, EEF1A1, STX16, DBNDD1, CCZ1B, ATN1, CTSB, SCAMP3, ILRUN, DNAJB6, RPS28, ZSCAN16, CDH1, SACK1A, CYBA, NQO1, GPX3, VARS1, OGDH, KANK1, TMEM60, CCDC106, OCIAD2, CYFIP2, LYRM2, B4GALT5, PRMT3, SLC2A3, LRP8, NDUFAF7, AMACR, TBCE, GNPAT, RPS4X, GRAMD1A, DAGLB, TIMP2, HYLS1, TCEA2, NSMCE4A, ZNF33B, SLC41A3, MSRB1, BUB3, ARL6IP4, NDUFV2, SLC35H1, GALNS, CXXC1, CLIP2, ASF1B, TMEM120A, DCTN6, EIF6, SIN3A, OAT, DAP3, ADA, RHBDD2, PRORP, SEL1L3, LGSN, DFFA, UBL7, AKR1C4, SRP14, CD24, CEACAM5, ADISSP, DYNC1I2, PLXNB1, MLH1, MGST1, SMO, CSNK2A1, HSPA5, ZBTB45, DNAJC12, MAPKAPK2, TMEM222, NAP1L4, H1-10, PLEC, INTS10, ACER3, ABRAXAS2, ATP6V1B2, SETD1A, PLP2, RELB, PAICS, NAGK, CYB5R3, SFXN1, NADSYN1, GABPB1, PHPT1, FGL1, PURB, EXOSC4, BAIAP2, ARL6IP1, CLDND1, RBCK1, NFIX, SRP68, IAH1, SUPT5H, STOML1, HDDC2, TFAP2A, RAB3IP, LRP5, SLC38A10, ERP29, UBA1, POLRMT, PIP5K1C, CYP24A1, CKMT1B, EIF3L, MAP2K5, MATN2, SLC25A43, SNRNP70, CHCHD3, SKA2, PPP1R14A, CTSF, PICALM, ACD, TMEM175, MGME1, TEX10, GOLGB1, TSPAN10, NUMBL, MAPRE3, TNFSF10, CNFN, MEPCE, B4GALT7, FGG, FANCD2, PRADC1, RFC5, RPLP1, PPM1M, HEATR5B, RNF103, FURIN, ATP6V1G1, COPB2, UNC50, EPHB2, STIL, ARPC4, APAF1, GNAI2, KLHDC3, SPSB3, PCGF2, SLC9A1, NAGLU, SLF2, TAPBPL, RYK, HMGN1, MAP2K4, SH3PXD2B, TUBA4A, ZNF512, SPECC1L, ZC3HAV1, CHMP5, PIAS1, VPS16, CNNM3, PSEN2, SMUG1, DBNL, ATOSB, RNPEP, UBP1, SLC12A2, NR1H3, RITA1, MTX1, SIRT2, SNAPC5, ATP6V0E2, RTL8A, SLC29A1, C2CD2, PRC1, FBXO21, SEZ6L2, C1orf122, TSC1, SUMO2, BMS1, UBE2D3, ALDH3A2, MTHFD2, KLHL5, RPL5, MAP2K3, IRF2BP1, RXRB, FADS1, KLF2, SERPINB1, FLNA, INTS5, FBXL5, CACYBP, ELF1, RGS19, POLR1E, TAF10, HNRNPDL, FGFBP1, FAM110A, ZNF219, PRKAG1, MTCH1, ACAT1, H2AC18, GADD45GIP1, GTF2F1, HNRNPR, OCRL, SLC25A4, GART, NT5C2, ADH1C, PYCR1, SLC3A2, GPX1, UBTD1, PARD6A, SLC11A2, USPL1, RBM3, HSD17B12, NCKAP5L, YBX1, DAZAP2, IWS1, SLC4A2, RNMT, RAB11A, ATP2A2, ACTA2, PRR5, VASP, NDEL1, LDHB, TMPO, ZC3H4, TTI2, TIMM22, TAP1, MYO9A, DUSP12, TENT5A, ERI3, ISG20L2, ANXA7, PARP3, IK, ARF5, MIF, KATNBL1, CNOT1, FLOT2, TRAF5, PLEKHA1, COMMD2, ZNF266, CSNK1G2, GOLGA8B, MYO18A, CTSV, RABEP1, RANGAP1, ARSA, DPY19L1, PIK3CB, USP3, PTPN12, SF3B1, QPCT, DPM3, PAK4, FAM20B, PDHB, EDEM1, MORF4L1, SGK1, RRM1, ZFC3H1, AKAP13, RABL6, AMY1A, DPH2, CLPX, DDX50, VEZF1, NICOL1, CMBL, FAHD1, SULT2B1, DDX3X, SPRYD4, G6PD, XRN2, CNOT8, AKR7A3, YIF1B, USP5, IMP3, SPG21, THAP12, UBE2L6, ZFP91, RIMKLB, TACO1, POMT2, PGRMC1, TMEM54, UBL4A, SPATA7, PUDP, COX6A1, GAPDH, FLAD1, CPSF1, SPATS2L, ANKRA2, FAM3A, ATP6V0D1, LTA4H, G6PC3, RPL36AL, GMEB2, ADAM17, SCO1, SHTN1, LONP2, AZIN1, PEX6, PLS3, NSF, STXBP2, LRRFIP2, GTPBP6, RBM5, RAD23A, AKT1, ILK, MRPL49, UQCRH, VCAN, SLC9D1, DUSP11, IDUA, MGAT4B, TM4SF20, TECPR1, CAST, ECPAS, COMMD6, AP1G1, SULT1A3, RASSF2, PPP4C, CMAS, CAD, OSGIN1, MZT2A, POGLUT3, MIDN, HSPH1, RNF5, ANKRD33, TMEM256, ZNF319, EMC4, UNC45A, CORO1C, HERPUD1, LRP11, TIGD5, PTPRM, DSTN, DNLZ, EPHA10, NCOA3, GRB7, SUGP1, THEM6, PIGQ, VARS2, GPRC5A, MTMR10, ZNF467, HMGCS1, ERCC1, PSME4, GCNT3, ABHD14A, CD46, HSDL2, DHTKD1, H2AJ, CMTM4, PCTP, TSR3, LYPD1, YWHAQ, CACNA1H, CSRNP1, OXSR1, NDUFS7, HRAS, MAP1LC3A, TUT4, MUL1, TCIM, CFI, RAVER1, ISOC2, TGM2, MRPS25, PPP1R3C, PKD2, DDX47, FNTA, GTF2E2, GSTZ1, PLPBP, MRPS18A, CLIP3, PRDX3, ATP5PD, CDC123, XAGE1B, PPBP, LDHA, CCDC97, EDEM2, RPL17, ILF3, ZCCHC9, ITGB3BP, PLD3, TAGLN, SKIC8, CAVIN1, SDHAF3, LPCAT3, TMEM150A, FAF2, PTRH2, RPL12, NT5DC2, ARCN1, NIPA2, BAG6, PPP3CC, CCNL1, ZFAND6, PHRF1, LGALS8, SPHK2, HNRNPA2B1, RHOT1, CCDC47, NRSN2, ANAPC7, IREB2, UNC13D, DHX9, TMEM59, TNRC6B, PUM1, LAP3, TCN1, PRAME, DDX1, CHURC1, DENR, C18orf32, GDI1, CDC20, ELP2, CAPRIN2, PCLAF, TSKU, ACTN1, SRSF2, SKIC2, DHCR7, ALDH7A1, NR1H2, BCL3, STIP1, C9orf78, ZC3H11B, MPDU1, SARNP, PCNA, ESYT2, C17orf58, LTV1, PPP1CC, ANG, AFG3L2, AP2A1, ACOT9, ALDOA, ZNHIT2, YIPF3, IRF7, SNX17, PPP1R14B, MAP4K4, VDAC1, ACTR10, MYL12A, TTLL12, SHB, PYCARD, CD276, PEX2, SBNO2, SLC61A1, PNPLA2, CDC23, BLOC1S5, VPS35, POC1A, SHMT2, SERPINB5, LYZ, F2RL1, DENND11, COQ10B, PCK2, SPP1, AHCYL1, PIN1, KIF3B, NUDT14, MSH6, DERA, CARHSP1, WBP1, MAF1, TMEM107, SLC52A2, PARP4, APOE, CRIP1, CTPS2, VDAC3, UQCRC2, LEPROT, SS18, RASEF, PANK2, TTC1, TYSND1, RNF114, DDX18, PPP1R16A, SMYD2, CRELD2, CA9, CIC, TMEM160, ZWILCH, TJP3, GATM, CGB5, WAC, TSPAN17, GPR108, MAN1B1, UGP2, CCT8, SLC25A13, DPYSL4, MRPS16, FEN1, MOCS2, HES4, P4HTM, FHOD1, RPL15, ERMP1, DPF2, NDUFS8, DEF8, ATP1B3, LRWD1, MRPL37, NUDT22, CLN3, PDCD6, BAZ1A, ST3GAL1, ZFPL1, DHX37, ACOT7, CADM4, CEBPB, GCLC, SUPT16H, CTTN, PPP6R2, BLVRA, ADRM1, CDV3, TCF25, LHFPL2, TOR1AIP1, CFD, SERINC2, GLRX, ADPRM, NDUFB5, RBM12, EFHD2, RPS6KA4, SERPINA1, DPP9, PPP2CA, PABPC1, CCT2, ARF1, SQLE, TPM1, RPL3, SLC38A1, GOLM2, CDC42EP2, TYMS, EIF2S3, TCN2, H4C3, SPATA2L, CCM2, HACD2, SLC35C1, MYO5C, ZP3, DENND4C, SIPA1, GOLGA7, KHDRBS1, PEPD, MAP1S, SEC23B, CYB5D1, IGFBP4, CALB2, CLEC11A, SEC22A, RER1, ZNF408, ADIPOR2, EHBP1, SMS, NDUFAF5, RAB34, PSMD1, CD151, PTDSS2, SPNS1, FCSK, AHNAK, CGB1, STAMBP, BIK, INF2, PCNX3, APIP, PSMD7, GTF3C3, RHOB, GALK1, RRP7A, KRT81, PLOD1, P3H2, MBD3, MKNK2, UQCRB, SNX11, SEMA4G, ENO2, ZC3H3, TIMCC, EEIG1, SETD2, CCDC102A, PDE4B, APBA3, NOSIP, LTBP4, BRD8, NCOA7, CEP20, SLTM, BAAT, CDRT4, UBR7, CD44, DENND10, ATG2A, SLC44A1, ZCCHC17, DMAP1, SCYL1, RNPEPL1, RAB29, IRF3, SCRIB, EIF4A2, PSME2, ZNF579, TST, MTRF1L, PIAS4, FBXO38, CNPPD1, TMEM209, RPL7L1, TUBGCP2, MRPS9, ACAT2, RNF121, GAA, GIT1, ASNSD1, NFATC2IP, HNRNPM, ATG12, SET, NUP160, MNT, PATJ, EIF5A, RIPOR1, LARP4B, MIMS2, PLIN2, TTC19, RPL11, CCNDBP1, CYB561A3, CLTB, SIGIRR, THOC6, ZDHHC12, ELF4, LZTR1, STRA6, ASH2L, RNF14, UPK3BL1, EML4, FEZ2, ENTREP3, IGFL1, MRPS35, RPL14, GPS1, ANKMY2, EPRS1, HPS5, BCL2L1, MISP, ZNF217, NDUFA7, C1orf53, RNF170, MTA1, TMED10, TLN1, MAP3K11, SVIL, JMJD8, GAK, ORC5, FOXA2, HCFC1, PPP2CB, MACF1, CARM1, TRIM47, MRFAP1L1, ATP5PO, ERH, EIF4E3, BMP6, RNASEH2A, GRN, ZFP36L1, ABLIM1, BCAR1, HLA-E, XAGE1A, MRPL35, NUCLEOLIN, LYN, ADD3, CYP2S1, CDC42, DPH5, DLL3, SPR, BBS2, RAB40C, TMEM141, MRPL48, F12, PLPPR1, LHPP, ZNF668, RALB, GSDMD, IFI27L2, RPS8, TNPO3, LRP3, MMP24, VPS29, CCN5, TTC17, ARFGAP1, LCLAT1, KLHDC8B, RPA1, ITPRIPL2, DERL1, PARP9, NAA38, IFT20, HLA-DMA, PAPSS1, BORCS7, GABARAPL2, STX8, BCAP31, AGRN, CRYZL1, PARL, TRIP13, ATP13A1, TPM3, SELENOS, ARHGAP1, FNTB, PRKAR1A, OSBPL9, PSMD10, UBE3C, NBEAL2, TUBGCP5, PFKL, STOM, UBXN1, LAMP2, ITIH2, IFI27, FSAF1, IDH1, PSMG1, SCARB2, TGOLN2, MAP4K2, RARA, TSPAN9, GTF2B, RPP25, ZC3H7A, ODC1, HLA-F, PPP2R1A, FLYWCH2, RPL22, S100A13, MT1F, STX3, CEBPG, TLE5, TMEM243, NUP88, TIAL1, HMGB3, TSEN15, IGBP1, TRIP4, EFCAB14, BKGD, NAXE, PKM, HSD17B10, ATP5F1A, MYLIP, MTIF3, TTYH3, BTF3L4, ZSWIM4, ARGLU1, NIBAN2, SIL1, HEXIM2, FANCI, DPY30, HSD17B8, RAB11FIP3, TIMM23, ADCK2, HTATIP2, NSUN2, PITPNM1, ATG101, B4GALT3, CIB1, KRT7, TMED1, DHPS, GPN1, ATP1B1, RBMX, EPB41L5, SVBP

Column: onc2015254x10.xls-Sheet1-Unnamed_11
Caption: Click here for additional data file
Genes (38): LOXL1, COL12A1, S100A8, MEGF8, LTBP4, TGM2, EMCN, CXCL14, CRLF1, SERPINB6, MMP13, EFEMP2, SDC4, IGFBP4, LTBP3, CCN4, LUM, CTSK, PLOD3, CX3CL1, C1QTNF3, PLAU, NTN5, IBSP, FSTL1, CCN5, CRELD1, GPC1, SEMA3F, BGN, CLEC2D, ANGPT2, HYAL2, SFRP1, ANXA3, CST3, IGFBP3, CLCF1
